Source: Rummagene, which extracts columns of genes from supplementary tables. Genes are given as human symbols even where the study used another organism, and not in the table's order.

Genes (9): BRCA2, CDK4, ERBB2, FGFR2, NF1, NRAS, PALB2, PIK3CA, PTCH1
Column: pore-27-1609963.nxml--Targeted_biomarker
Caption: kinase/mammalian target of rapamycin and Ras/Raf/MEK (mitogen-activated protein kinase) inhibitors, or immune checkpoint inhibitors (**Table 3**)  Suggested treatment options based on the comprehensive genomic profiling(%)MSI-high12PIK3-kinases21113PIK3CAPALB2BRCA2NRASNF1ERBB2PTCH1FGFR2CDK4

Genes (92): AKT1, ALK, ALOX12B, ARID1A, ATM, ATR, ATRX, BCOR, BCORL1, BRCA2, BRD4, CASP8, CBFB, CCND1, CCNE1, CD22, CD79A, CDC73, CDH1, CDK12, CDK4, CDKN1B, CIC, CSF1R, CSF3R, CTCF, CTNNB1, DDR1, DNMT3A, EP300, EPHA3, ERBB2, ERBB3, ERRFI1, ESR1, EZH2, FANCC, FANCL, FBXW7, FGFR1, FGFR2, FLCN, FLT1, FRS2, FUBP1, GNAS, HMGA2, HNF1A, INPP4B, JAK1, KDM5A, KDM5C, KDM6A, KEAP1, KRAS, MAP2K4, MDM2, MET, MLH1, MRE11, MSH3, MSH6, MTOR, NBN, NF1, NF2, NFE2L2, NFKBIA, NOTCH1, NOTCH3, NRAS, PALB2, PBRM1, PIK3CA, PIK3CB, PIK3R1, PPP2R1A, PTCH1, PTEN, PTPN11, PTPRO, RAD54L, RB1, RNF43, RPTOR, SMARCA4, SOX9, STK11, TEK, TP53, U2AF1, WT1
Column: DataSheet3.xlsx-Sheet1-GENES
Caption: Click here for additional data file

Paper: PMC8504363
